Paper: PMC8364028
Gene lists read by software from the paper's tables and supplementary files (Rummagene). Names were converted to human gene symbols, whatever the organism studied; row order is not kept.

Column: 12964_2021_758_MOESM3_ESM.xlsx-EGF-treated_hits_only-Proteins_exclusively_found_in_EGF-treated_samples_and_captured_with_anti-maspin_antibody
Caption: GO enrichment analysis was performed by submitting our 5**4**  Additional file 3. Table S2: Gene ontology and Reactome analyses for maspin ligands identified in EGF-treated samples
Genes (53): ACTN4, ALDOA, ANXA1, ATP5F1A, CAPNS1, CCT3, CCT6A, CCT7, CCT8, CSTA, CTSB, EIF4A1, FAU, GAPDH, H3-5, HNRNPDL, HNRNPH2, HNRNPM, HNRNPU, HSP90AA1, HSPD1, KPLCE, LMNA, MYL6, NDRG1, NUCLEOLIN, PABPC1, PCBP1, PKM, PPIA, PRDX1, RNH1, RPL10A, RPL18A, RPL28, RPL34, RPL35, RPL6, RPL7, RPL7A, RPS20, RPS25, RPS27, RPS3, RPS3A, RPS9, S100A14, S100A8, TCP1, TIAL1, TRNAU1AP, TUBA4A, TUFM
